Paper: PMC7925689 (part 1 of 7)
Source: Rummagene, which extracts columns of genes from supplementary tables. Genes are given as human symbols even where the study used another organism, and not in the table's order.

Column: 41467_2021_21687_MOESM5_ESM.xlsx-90min_UP_genes_vs_published_UP-Unnamed_1
Caption: across the ENO1 locus for HCT116 wild-type (WT) and HIF1A−/− cells exposed to normoxia (**2**)  Supplementary Data 2
Genes (679): ACAP1, ADAMTS13, ADAMTS16, ADCY5, ADM, AGTPBP1, AHNAK, AIG1, AK2, AK4, AK7, AKAP12, AKAP7, AKR1E2, ALDH8A1, ALDOA, ALDOC, ALKBH5, ALOXE3, ALPK1, ANGPTL4, ANK3, ANKRA2, ANKRD12, ANKRD37, ANKRD45, ANKZF1, ANO6, AOAH, APAF1, APLF, ARFGEF3, ARHGAP22, ARHGAP45, ARHGEF37, ARID3A, ARID3B, ARL6, ARLN, ARRDC3, ASB2, ASCC1, ASPH, ATF6, ATG10, ATG13, ATP7A, ATP9A, AUH, AVPI1, B3GNT4, BACH2, BBX, BCKDHA, BCKDHB, BCKDK, BCL10, BFSP1, BHLHE40, BHLHE41, BIK, BIRC3, BNIP3, BNIP3L, BRCA2, BRIP1, BTG1, C1GALT1, C2orf81, C4orf36, C8orf58, CABIN1, CACNA1C, CACNG8, CALD1, CALN1, CAST, CCDC110, CCDC28A, CCDC91, CCNB3, CCNG2, CD109, CD163L1, CDA, CDCA7L, CDCP1, CDH1, CDK19, CDNF, CELF5, CEP250, CEP44, CETN3, CFAP221, CFAP43, CFAP96, CHD2, CHSY1, CITED2, CLK3, CLMN, CNTRL, COL13A1, COL1A1, COL28A1, COQ8A, CORO1C, COX20, CPNE5, CR1, CRKL, CRYBG2, CSMD2, CSRNP1, CSRP2, CUL4B, DARS1, DBP, DCBLD1, DCT, DDIT4, DDR2, DDX50, DDX60L, DEPTOR, DHRS3, DHX32, DHX40, DIAPH2, DIPK1A, DIPK2A, DNAJC27, DNHD1, DNTTIP1, DORIP1, DOT1L, DPCD, DPYSL4, DRC9, DRD3, DTWD2, DYNC2I1, ECT2L, EFEMP2, EFHD2, EFNA3, EFNA4, EGLN1, EGLN3, ELF3, ELL, ENO1, ENO2, ENPEP, ERI1, ERICH6, ERO1A, ERRFI1, ESR2, ESYT2, ETS1, EXPH5, FA2H, FAM110C, FAM117B, FAM162A, FAM216A, FANK1, FBLN7, FBXL20, FBXO10, FBXO32, FBXO33, FBXO42, FBXO43, FBXO8, FCHO2, FEM1C, FGD6, FHAD1, FHIP1A, FKBP15, FOSL2, FOXL1, FOXN3, FOXO3, FUNDC2, GABARAPL1, GALK2, GAPDH, GARRE1, GBE1, GDPGP1, GIPR, GJA3, GJC2, GLRX, GNAL, GOLGA1, GOLGA8A, GPI, GPR137B, GPR155, GPR160, GPR19, GPRC5A, GPRC5C, GRAMD2B, GSE1, GTF2E1, GTPBP1, GUK1, GYS1, HBP1, HDHD5, HELB, HELZ, HERC3, HERPUD2, HES1, HGD, HIBADH, HILPDA, HIPK3, HIVEP1, HIVEP2, HK1, HK2, HLF, HMGCL, HNF1B, HPRT1, HSD17B13, HTRA4, HYAL3, IARS2, ICAM5, ID2, IFT70A, IKBIP, IL10RA, IL1RAP, INHBC, INSIG1, INSIG2, INSR, INTS13, INTS6L, IPCEF1, IQCJ-SCHIP1, IRF2BP2, IRS2, ITGA1, JAK1, JMY, KANTR, KCMF1, KCNMB4, KCTD11, KDM3A, KDM4B, KDM4C, KDM5B, KDM6B, KDSR, KIAA1217, KIAA1549L, KIAA2013, KIF27, KIFAP3, KLF10, KLF9, KLHL24, KMT2E, LANCL3, LASP1NB, LBHD1, LDHA, LEKR1, LGALS8, LMAN1L, LMBRD2, LMLN, LMNTD2, LNPK, LONP1, LOXL2, LPIN2, LPIN3, LRGUK, LRP2BP, LRRC27, LRRC39, LTBP3, MACO1, MAFF, MAFK, MANBA, MAP2K1, MAP3K15, MAP3K2, MAP3K9, MAPK7, MAPK8, MARCHF8, MARCKS, MATCAP1, MB21D2, MBNL2, MC1R, MEAK7, MEF2C, MEGF6, METTL15, MFSD8, MIDEAS, MIMS1, MINDY2, MIX23, MKNK2, MNMIP1, MNT, MOB3A, MOGAT1, MPI, MPL, MRE11, MSANTD3-TMEFF1, MTFP1, MTHFR, MTR, MXD1, MXI1, MYADM, MYLK, MYO1E, NAB2, NAMPT, NARF, NAT16, NATD1, NBR1, NCKIPSD, NDRG1, NDUFA5, NEBL, NEDD4L, NEDD9, NEK7, NEMP1, NEURL1, NFIL3, NFKB2, NGLY1, NHS, NIBAN1, NIBAN2, NINL, NLGN1, NOD2, NPEPPS, NR1D1, NR2F2, NREP, NRG4, NT5DC1, NUDT13, NUP58, ODAD1, OGA, OPTN, OSMR, OTUD1, OXSM, OXSR1, P4HA1, PADI1, PAIP2B, PAM, PAQR5, PARP11, PARP16, PAX5, PCED1B, PCF11, PCMTD1, PDCD4, PDGFB, PDK1, PDK3, PDPR, PDXP, PELI2, PER1, PER2, PEX3, PFKFB3, PFKFB4, PFKL, PFKP, PGAM1, PGK1, PGM1, PGRMC2, PHACTR2, PHEX, PHF3, PHLPP1, PIGA, PIK3C3, PIK3IP1, PINK1, PITX3, PIWIL2, PIWIL4, PKD1, PKD1L2, PKM, PLEKHA2, PLEKHM3, PLIN2, PLOD1, PLOD2, PLS3, PLXNA3, PMS2, PNPLA8, PNRC1, POFUT4, POLI, POM121C, PPFIA4, PPME1, PPP1CB, PPP1R13L, PPP1R3B, PPP1R3E, PPP2R2B, PPP2R3A, PPP2R5B, PRELID2, PREP, PROS1, PRSS53, PRX, PTCH1, PTPRH, PTPRM, PTPRR, PUS10, PXDNL, PYGL, QSOX1, R3HCC1L, RAB11FIP5, RAB20, RAB3A, RAB40C, RAD21L1, RADX, RAPGEF6, RARA, RASSF7, RB1CC1, RBKS, RBM43, RBPJ, RCOR2, RELB, RELL1, RHCE, RHPN2, RIC1, RICTOR, RIGI, RIMKLA, RIOK3, RIPK4, RLF, RMDN2, RNASE4, RND3, RNF122, RNF128, RNF145, RNF19A, RNF217, RNF223, RNF24, RNMT, RP1L1, RPS6KA5, RRAGD, RRM2, RSBN1, RSPH3, RSPH9, RSRP1, RUNDC1, RXRB, RYBP, S100A10, SAMTOR, SAP30, SAV1, SAXO1, SBF2, SCAMP1, SCARB1, SCOC, SDHAF3, SEC14L2, SEC61G, SEMA3E, SEMA4B, SEPSECS, SERINC1, SERPINE1, SERTAD2, SFXN3, SGSM2, SH2D4B, SH3D19, SH3GL3, SHB, SIAH2, SIN3A, SLC11A1, SLC12A6, SLC16A3, SLC1A1, SLC22A13, SLC25A26, SLC25A36, SLC2A1, SLC2A12, SLC2A3, SLC2A7, SLC31A1, SLC35E1, SLC36A4, SLC45A1, SLC45A2, SLC49A4, SLC6A16, SLC6A6, SLC9B1, SLCO1B3, SMAD3, SMAD7, SMAD9, SMAP1, SMAP2, SMYD2, SNAPC1, SNAPC3, SNX25, SNX33, SPDYA, SPICE1, SPMIP7, SPRY1, SRSF9, STAG2, STARD4, STC2, SUN1, TAF1, TAX1BP1, TBC1D15, TBC1D8B, TBCEL, TCF12, TCP11L2, TDP1, TEC, TECTA, TES, TESK2, TET2, TFB1M, TFDP2, TFRC, TGFB2, THAP8, THBS4, THSD1, TIPARP, TK1, TLE6, TMCC1, TMED6, TMEM121B, TMEM123, TMEM144, TMEM145, TMEM164, TMEM243, TMEM269, TMEM45A, TMEM64, TMEM87B, TMEM95, TMF1, TNFAIP8, TNFRSF10D, TNIP1, TNXB, TOP2B, TP53AIP1, TPD52, TPI1, TPTEP2-CSNK1E, TRAM2, TRIM66, TRIM8, TUFT1, TXK, TXNDC16, TXNDC17, TXNRD1, TXNRD3, UACA, UAP1, UBA6, UBE2O, UFSP2, UGP2, ULK1, ULK2, UNC5CL, UPP1, UPRT, USP28, USP9X, VEGFA, VGLL4, VKORC1, VPS26C, WASF2, WASHC3, WBP4, WDR26, WDR41, WDR45B, WDR54, WFDC3, WIPI1, WSB1, XPNPEP1, YEATS2, ZBTB1, ZBTB21, ZBTB25, ZBTB44, ZC3H6, ZC3HAV1L, ZDBF2, ZER1, ZMYM2, ZNF160, ZNF185, ZNF19, ZNF215, ZNF250, ZNF292, ZNF33A, ZNF395, ZNF511, ZNF608, ZNF654, ZNF709, ZNF789, ZNF84, ZNRF1, ZSWIM4, ZSWIM5, ZSWIM6

Column: 41467_2021_21687_MOESM5_ESM.xlsx-Novel_hypox_UP_genes-acute_resp-Unnamed_1
Caption: across the ENO1 locus for HCT116 wild-type (WT) and HIF1A−/− cells exposed to normoxia (**2**)  Supplementary Data 2
Genes (291): ADAMTS13, ADAMTS16, ADCY5, AGTPBP1, AIG1, AK2, AK7, AKAP7, AKR1E2, ALDH8A1, ALPK1, ANK3, ANKRA2, ANKRD45, AOAH, APLF, ARHGAP22, ARL6, ATF6, ATG10, ATG13, ATP9A, AUH, BCKDHB, BCL10, BRCA2, BRIP1, CABIN1, CACNA1C, CACNG8, CALN1, CCDC110, CCDC28A, CCDC91, CDH1, CEP44, CETN3, CFAP221, CFAP43, CNTRL, COQ8A, COX20, CR1, CSMD2, DCT, DDR2, DDX50, DDX60L, DEPTOR, DIPK1A, DNAJC27, DNHD1, DNTTIP1, DORIP1, DOT1L, DRC9, DRD3, DTWD2, ECT2L, EFHD2, EFNA4, ELL, ERI1, ERICH6, ESR2, ESYT2, EXPH5, FBXL20, FBXO10, FBXO33, FBXO43, FCHO2, FGD6, FHAD1, FKBP15, FUNDC2, GALK2, GDPGP1, GIPR, GNAL, GOLGA1, GPR137B, GPRC5C, GRAMD2B, GSE1, GTF2E1, GTPBP1, GUK1, HELB, HELZ, HERPUD2, HGD, HIBADH, HIPK3, HIVEP1, HPRT1, HSD17B13, HTRA4, HYAL3, IARS2, IL10RA, INHBC, INTS13, INTS6L, IPCEF1, IQCJ-SCHIP1, IRF2BP2, ITGA1, JMY, KANTR, KDSR, KIF27, KIFAP3, KMT2E, LASP1NB, LBHD1, LEKR1, LMAN1L, LMBRD2, LMLN, LPIN2, LRGUK, LRRC27, LRRC39, MACO1, MAP3K2, MAPK8, MARCHF8, MARCKS, MB21D2, MBNL2, MC1R, MEAK7, MEGF6, METTL15, MFSD8, MIDEAS, MNT, MOGAT1, MPL, MRE11, MSANTD3-TMEFF1, MTHFR, MTR, MYLK, MYO1E, NAB2, NAT16, NBR1, NDUFA5, NEK7, NEMP1, NEURL1, NFKB2, NIBAN1, NINL, NLGN1, NR1D1, NR2F2, NT5DC1, OTUD1, OXSM, PAIP2B, PARP11, PAX5, PCF11, PCMTD1, PDCD4, PDPR, PER2, PHACTR2, PHLPP1, PIK3C3, PINK1, PITX3, PIWIL2, PIWIL4, PKD1L2, PLEKHM3, PLS3, PLXNA3, PMS2, PNPLA8, POLI, POM121C, PPP1CB, PREP, PRX, PUS10, PXDNL, R3HCC1L, RAD21L1, RADX, RARA, RB1CC1, RELB, RELL1, RHPN2, RIC1, RIGI, RMDN2, RNF128, RNF145, RNF217, RP1L1, RPS6KA5, RRM2, RSPH3, RSPH9, RSRP1, RUNDC1, RXRB, SAXO1, SBF2, SCOC, SDHAF3, SEMA3E, SEPSECS, SH3D19, SHB, SIN3A, SLC12A6, SLC22A13, SLC25A26, SLC36A4, SLC49A4, SLC6A16, SLC9B1, SMAP1, SMAP2, SNX25, SPDYA, SPICE1, SPMIP7, SUN1, TAF1, TBC1D15, TBCEL, TCF12, TDP1, TEC, TECTA, TESK2, TET2, TFB1M, TFDP2, THBS4, THSD1, TMED6, TMEM121B, TMEM144, TMEM164, TMEM243, TMEM269, TMEM64, TMEM87B, TNXB, TOP2B, TP53AIP1, TPTEP2-CSNK1E, TRAM2, TRIM66, TRIM8, TXK, TXNDC16, TXNRD3, UACA, UFSP2, ULK1, ULK2, USP28, USP9X, VGLL4, VPS26C, WASHC3, WBP4, WDR26, WDR41, WIPI1, ZBTB21, ZBTB44, ZC3H6, ZER1, ZNF19, ZNF215, ZNF250, ZNF608, ZNF709, ZNF789, ZSWIM4, ZSWIM6

Column: 41467_2021_21687_MOESM5_ESM.xlsx-Novel_hypox_UP_genes-late_resp-Unnamed_1
Caption: across the ENO1 locus for HCT116 wild-type (WT) and HIF1A−/− cells exposed to normoxia (**2**)  Supplementary Data 2
Genes (996): A1BG, AADAC, AASDH, ABCA2, ABCA3, ABCA5, ABCC3, ABCG1, ABHD4, ABL2, ABTB1, ABTB3, ACAA2, ACADVL, ACBD3, ACBD4, ACHE, ACRBP, ACTA1, ACVR1C, ACVR2B, ADAMTSL4, ADCY6, ADGRB1, ADGRF1, ADGRG6, ADM2, ADPRM, AFF4, AFMID, AGAP1, AGER, AGRN, AHDC1, AJUBA, AKAP10, AKAP8L, AKR1C1, ALCAM, ALS2CL, AMN, AMOT, AMOTL2, AMT, ANKRD24, ANO8, ANO9, ANTXR2, AOC2, AP1G2, AP1S3, APBB2, APBB3, APOBEC3D, APOBEC3F, ARB2A, AREG, ARFGAP3, ARHGAP24, ARHGAP29, ARHGAP31, ARHGAP33, ARHGAP42, ARHGAP5, ARHGEF17, ARHGEF3, ARK2N, ARL5B, ARSJ, ASH1L, ASIC3, ASIC4, ATAT1, ATF7, ATG2A, ATOSA, ATP11A, ATP11B, ATP2B4, ATP6V0A1, ATP6V1C2, ATP8B3, ATXN7, ATXN7L1, ATXN7L3B, AURKC, BAIAP2L1, BAIAP2L2, BANP, BAZ2A, BAZ2B, BBC3, BBS10, BCAM, BCAR3, BCL3, BCO2, BEGAIN, BICRAL, BIRC2, BLACAT1, BLTP1, BMERB1, BMP1, BMPR2, BNIPL, BRAF, BRWD1, BSPRY, BTAF1, BTBD2, BTBD8, BTG2, C11orf71, C1QTNF12, C1QTNF6, C1orf226, C1orf56, C5AR1, CA8, CACNA1A, CACNA1G, CACNA1H, CACNA1I, CAMK2D, CAMK2N1, CAPRIN2, CASP9, CASTOR1, CASZ1, CBFA2T2, CBLB, CBX5, CC2D1A, CCDC112, CCDC120, CCDC146, CCDC159, CCDC183, CCDC191, CCDC62, CCNP, CCR10, CCSAP, CCSER1, CDC42BPG, CDK5RAP3, CDK6, CDKL5, CDKN2B, CDKN2D, CEL, CELF1, CEP89, CFAP65, CGN, CHD3, CIB1, CILK1, CIMAP1B, CLASP1, CLCF1, CLCN6, CLDN4, CLDN7, CLDN9, CLEC4A, CLIP4, CLK2, CMBL, CMIP, CNN3, CNOT6L, CNTNAP3, COL11A2, COL27A1, CORIN, CORO2A, COX6B2, CPA4, CPEB3, CPED1, CPS1, CRELD1, CRIP2, CRY2, CRYBB3, CST6, CTIF, CTSB, CTSK, CUL7, CXXC5, CYP11A1, CYP2D7, CYP2R1, CYP4F12, CYTH4, DAB2, DACT1, DCLK1, DCP1A, DCST2, DDIT4L, DENND1A, DENND3, DENND6B, DGKA, DHDH, DICER1, DKKL1, DLEC1, DLG4, DLX4, DMPK, DMTF1, DMXL1, DMXL2, DNAAF9, DNAH5, DNAH6, DNASE1L1, DNASE2B, DNER, DNMBP, DOCK3, DOCK6, DOK7, DRD1, DSG2, DUSP16, DUSP5, DYM, DZIP3, EBF4, EDA, EDEM1, EFHC1, EFNA5, EGR2, EIF2AK3, EIF4E3, ELAPOR2, ELK3, ELMO3, ELMOD1, EML2, EML6, EMP1, ENPP5, ENTPD2, ENTPD8, EOLA1, EPG5, EPN2, EPS8L1, ERBIN, EREG, ERICH2, ERMP1, ERN1, ESCO1, ESPN, ESRP1, EZH1, F10, F2R, FAM168A, FAM193B, FAM220A, FAM234B, FAM3C, FAM89B, FAM8A1, FAT4, FBLIM1, FBN1, FBXO44, FCHO1, FCHSD1, FCN3, FGF17, FHIP1B, FHL2, FKBP10, FKBP11, FKBP14, FKBP8, FNDC11, FNDC3A, FOXH1, FOXK1, FOXO4, FRAS1, FRK, FRMD3, FRMD4A, FRRS1, FRZB, FUCA1, FXYD5, FZD3, GAB1, GABRE, GAL3ST4, GALNT3, GALNT5, GALNT9, GAN, GANAB, GAS7, GBP3, GCAT, GCC2, GDA, GDI1, GDPD5, GGT1, GID4, GJB4, GJB5, GKAP1, GLDN, GLIS3, GNRH1, GOLGA2, GOLGA8B, GOLPH3L, GOLT1A, GPATCH2L, GPM6A, GRAMD1B, GRB7, GRID1, GRIN2D, GSDMB, GUCY2D, GXYLT2, H1-0, H6PD, HAPSTR1, HAS3, HCN2, HDAC10, HDAC5, HDAC6, HEATR5B, HECA, HECTD4, HELZ2, HERC4, HERPUD1, HEXD, HINFP, HKDC1, HMBOX1, HOXB3, HOXB6, HOXD8, HPCA, HPCAL1, HSH2D, HSPG2, IFFO2, IFT140, IGIP, IGSF1, IL10RB, IL11, IL17RC, IL17RD, IL18BP, IL1RAPL1, IL6R, ILDR1, ING4, INPP5F, INTS3, INTU, IQGAP3, IRF2, IRF6, IRF7, IRF9, ITCH, ITGA2, ITGA6, ITGB8, ITPKC, JAG1, JAK3, JARID2, JAZF1, JCAD, JMJD1C, JUP, KAT6B, KATNAL1, KCND1, KCNK1, KCNK6, KCNN3, KCP, KDM5A, KDM5C, KDM6A, KDM7A, KHNYN, KIAA0040, KIAA1328, KIF12, KIF17, KIF1B, KIF26B, KIRREL1, KIZ, KLC4, KLF12, KLF3, KLHDC10, KLHL15, KLHL28, KLHL32, KLK14, KMT2A, KMT2C, KRT13, KRT32, KRT80, KSR2, LAMA3, LAMA5, LAMB2, LASP1, LAT2, LATS2, LCAT, LCOR, LDAF1, LENG8, LIF, LIFR, LIMA1, LIMD1, LIMS2, LIPH, LMBR1L, LMO2, LMTK3, LNX1, LOC728743, LOXL4, LPCAT4, LPIN1, LPP, LRMDA, LRP10, LRRC56, LRRC75B, LRSAM1, LTBP4, LTK, LTN1, LVRN, LYSMD3, LYST, MACC1, MACF1, MAGI1, MAMDC2, MAMDC4, MAML2, MAML3, MAN1B1, MAP2, MAP2K5, MAPK15, MAPRE3, MARF1, MARVELD1, MAST3, MBD5, MBP, MCC, MCTP2, MDGA1, MED13L, MED15, MERTK, METTL25B, METTL26, MFGE8, MGA, MGAM, MICAL2, MID2, MIDN, MIGA1, MINK1, MISP, MLPH, MMP24OS, MMP28, MMRN2, MMS19, MOB1B, MORC2, MORC3, MOSMO, MPRIP, MR1, MRC2, MSL1, MSL2, MSLN, MSS51, MTFR1L, MUC12, MUC3A, MXD4, MYO9A, MYOM3, MYSM1, MZF1, NABP1, NAPB, NAPSA, NBEA, NBEAL1, NCOA3, NCR3LG1, NDE1, NEIL1, NF1, NFAT5, NFATC2, NFIB, NFKBIL1, NICN1, NKPD1, NLGN2, NLGN3, NLRP1, NOB1, NOCT, NOL4L, NOS1AP, NOXA1, NPHS1, NPR2, NR2F1, NR6A1, NRBP2, NRP1, NTN5, NUDT22, OGT, OLFM2, OPHN1, OSBPL7, OSGIN1, OTUB2, OTUD3, PABPC3, PALS1, PAN2, PARD3, PARD6B, PATJ, PC, PCBP3, PCED1A, PCSK5, PDCD6IP, PDE11A, PDE7B, PDE9A, PDK4, PDLIM1, PEAK1, PEX6, PGGHG, PHC1, PHC3, PHF1, PHF20, PHPT1, PHYKPL, PIGV, PIK3CD, PITPNC1, PITPNM2, PLA2G6, PLCB1, PLCB4, PLCXD2, PLEKHG5, PLEKHH1, PLEKHH2, PLIN3, PLIN4, PLIN5, PLK3, PLSCR1, PLSCR4, PLXDC1, PNISR, PNPLA7, POFUT2, POLD4, PORCN, POTEE, POTEF, POU2F1, POU6F1, PPFIBP1, PPIL3, PPM1K, PPP1R12B, PRAG1, PRAM1, PRDM10, PRICKLE1, PRICKLE3, PRICKLE4, PRKAB2, PRKAG2, PRKCE, PRKCH, PRKD3, PRKG2, PROM1, PROSER2, PRPH, PRRG1, PRRT1, PRRT2, PRSS16, PRSS22, PRSS8, PSAP, PSD2, PSORS1C1, PTCHD4, PTGER1, PTK2B, PTK6, PTPRE, PXDC1, PYROXD2, R3HDM2, RAB11FIP4, RAB3D, RAB5B, RAB6A, RALGAPA1, RALGAPA2, RALGPS2, RAPGEF3, RBFOX2, RBM15, RBM33, RBM44, RBM46, RBMS2, RBPMS, RC3H1, REL, RELA, REPS2, REST, RFNG, RFX1, RGCC, RGL2, RGL3, RGS10, RGS17, RGS6, RGS9, RHBDD1, RHBDF1, RHBDL1, RIN1, RINL, RLIM, RNASE1, RNASEL, RNF112, RNF215, RNF44, RO60, RPL10, RPL28, RPS2, RREB1, RSF1, RSKR, RTN2, S1PR2, SALL4, SATB1, SAXO4, SBNO1, SCAI, SCARF2, SCNN1A, SCNN1D, SDHAF4, SDR16C5, SEC16B, SEC24B, SEC24C, SEC24D, SEC31B, SEL1L, SEMA3B, SEMA4A, SEMA7A, SENP7, SERPINA1, SERPINB1, SERPINB9, SERTAD3, SESN3, SETD5, SEZ6L2, SGK2, SGSM1, SGTB, SH2D3A, SH3BP4, SH3KBP1, SHANK1, SIDT2, SIPA1L3, SIRT2, SIX5, SKIC3, SLC10A7, SLC12A4, SLC15A1, SLC17A7, SLC1A3, SLC20A1, SLC22A17, SLC22A31, SLC23A3, SLC25A23, SLC25A41, SLC25A42, SLC2A13, SLC33A1, SLC35A1, SLC35A3, SLC38A3, SLC39A10, SLC41A1, SLC45A3, SLC4A5, SLC67A1, SLC75A1, SLC9A5, SLC9A7, SLFN5, SLFNL1, SMIM14, SMYD3, SNTB2, SNX14, SNX16, SNX30, SOCS3, SOCS5, SOCS7, SOWAHB, SOX13, SP100, SP140L, SPACDR, SPAG9, SPATS2, SPEF2, SPINT1, SPOCD1, SPOPL, SPSB3, SPTSSB, SREBF2, SRPX2, SSC5D, SSH1, ST3GAL1, STAT5B, STK35, STOX2, STX1A, STXBP1, SULT4A1, SUPT3H, SYBU, SYNE1, SYNE3, SYNGAP1, SYNJ2, SYT1, SYTL1, SYVN1, TAF7, TBC1D10A, TBC1D12, TBC1D17, TBC1D25, TBC1D26, TBC1D32, TBKBP1, TBL1XR1, TBX19, TBX6, TCEA2, TEF, TENT4A, TENT5B, TEP1, TESMIN, TFAP2A, TFE3, TGFBR2, TGFBR3, TGFBR3L, THAP9, THBS1, THBS3, THRB, THSD4, TIAM2, TJP2, TJP3, TLE2, TLE3, TLR6, TLR9, TMC4, TMC6, TMC8, TMEM125, TMEM132B, TMEM178A, TMEM184A, TMEM225B, TMEM263, TMEM266, TMEM39A, TMEM40, TMEM59, TMEM61, TMEM63C, TMEM8B, TMEM91, TMUB2, TNFRSF11A, TNFRSF25, TNKS, TNRC6B, TOB1, TOM1L2, TP53INP1, TP53INP2, TRADD, TRAF3IP2, TRAK1, TRIM2, TRIM4, TRIM5, TRIM52, TRIML2, TRIP10, TRIQK, TRPM4, TRPT1, TSC1, TSC22D4, TSPAN7, TTC17, TTC9, TTC9C, TTLL13, TUBG2, TUG1, TUT7, TZMP1, UBN2, UBR5, UBXN6, UBXN7, UNC13D, UPB1, USP35, USP37, USP49, UTRN, VAMP5, VAV1, VCL, VCPIP1, VEZF1, VGF, VPS13C, VSIR, VWDE, WBP2, WDFY1, WDR27, WDR59, WDTC1, WFDC10B, WHRN, WIPF2, WIPF3, WNK4, WNT16, WNT6, WNT7A, WNT7B, WWC1, WWC2, XRN1, YJEFN3, YOD1, YPEL3, YPEL4, ZBTB10, ZBTB18, ZBTB20, ZBTB3, ZBTB34, ZBTB4, ZBTB41, ZBTB43, ZBTB5, ZCCHC7, ZDHHC11, ZDHHC9, ZFHX3, ZFP36L1, ZFP64, ZFP90, ZFYVE1, ZFYVE19, ZFYVE28, ZKSCAN8, ZMYM3, ZNF12, ZNF121, ZNF134, ZNF143, ZNF165, ZNF217, ZNF224, ZNF25, ZNF264, ZNF266, ZNF274, ZNF333, ZNF341, ZNF350, ZNF426, ZNF438, ZNF460, ZNF462, ZNF467, ZNF484, ZNF516, ZNF548, ZNF550, ZNF558, ZNF585A, ZNF652, ZNF674, ZNF678, ZNF692, ZNF699, ZNF704, ZNF711, ZNF75D, ZNF772, ZNF791, ZNF805, ZNF808, ZNF821, ZNF827, ZNF862, ZSCAN20, ZSCAN30, ZXDA, ZXDB
